Paper: PMC10163084
Gene lists read by software from the paper's tables and supplementary files (Rummagene). Names were converted to human gene symbols, whatever the organism studied; row order is not kept.

Column: 125_2023_5886_MOESM2_ESM.xlsx-ESM_Table_6-SIDD
Caption: of individuals included in this study are given in electronic supplementary material (ESM) Table **1**  (XLSX 3589 kb)
Genes (12): AFMID, CRIP2, FHIP1A, KCNMB4, MAP4K3, MFSD2A, NDUFAF6, NKX3-1, PDE4A, SCAMP5, TMTC1, ZFP69B

Column: 125_2023_5886_MOESM2_ESM.xlsx-ESM_Table_6-MOD
Caption: of individuals included in this study are given in electronic supplementary material (ESM) Table **1**  (XLSX 3589 kb)
Genes (65): ACOT7, AFMID, AP4M1, BEND7, BPNT2, C1QB, C5orf15, CCDC102A, CCL3L3, CD109, CHIT1, CLEC4C, CNNM2, COIL, CRISP3, CTSG, DCHS1, DDIT4, DNAJB2, DUSP2, EPS8L2, ESPN, ETFBKMT, ETFDH, FDPS, FLVCR1, FSCN1, GGTA1, GPD2, GPSM2, GRK5, GSPT1, HDAC9, HLA-DPA1, LAIR2, LMBR1, LRRC56, MECR, MRPL10, MTUS1, OLR1, PIP5K1A, PLAAT3, PLD4, PRMT3, PSMD5, RAMACL, SAPCD2, SLC16A6, SLC25A53, SNX12, SOWAHC, SPIRE1, SPTA1, SSBP2, TBC1D22B, TCFL5, TMEM81, TNFRSF21, TRIB3, UACA, VSIG4, ZBTB43, ZDHHC2, ZNF575

Column: 125_2023_5886_MOESM2_ESM.xlsx-ESM_Table_6-MD
Caption: of individuals included in this study are given in electronic supplementary material (ESM) Table **1**  (XLSX 3589 kb)
Genes (30): ACSM3, ADAM23, CD274, DCBLD2, DLL1, EGR1, ERMAP, ESPN, FAAH2, FAM114A1, FPR3, GPR153, IFT88, JUP, KLF11, LENG9, LRRC56, LTK, MEOX1, NETO2, NUGGC, PPME1, SIMC1, STAM, SYNPO, TFIP11, TIMM10, TNFRSF8, UQCC4, ZNF543

Column: 125_2023_5886_MOESM2_ESM.xlsx-ESM_Table_7-mRNA_lncRNA
Caption: of individuals included in this study are given in electronic supplementary material (ESM) Table **1**  (XLSX 3589 kb)
Genes (176): AAAS, ACTR2, ADIPOR1, AFTPH, AHSP, ALAS2, ALDH5A1, AMIGO2, ANK1, ASCC2, ATXN7L2, BBOF1, BCL2L1, BPGM, BPNT2, C5orf15, CALU, CAPN5, CARM1, CCDC170, CD6, CDC50A, CDK17, CEACAM8, CEBPE, CHPT1, CLASP2, CLEC4C, CLK3, COIL, COMMD2, CRISP3, CTNNAL1, CYSTM1, DCAF12, DCAF6, DMTN, DNAJA4, DNAJB2, DTX3, EPC2, ESPN, ETF1, EVL, EXOC5, FBXL17, FBXO7, FBXW11, FDFT1, FDPS, FECH, FFAR2, FKBP8, GATA1, GBE1, GGTA1, GID4, GMCL1, GMPR, GNG2, GOLGA7B, GOLIM4, GPD2, GPR137, GPR146, GPR15, GRINA, GRK5, GSPT1, GTF2A1, GUK1, GYPC, HAGH, HAPLN3, HBQ1, HDAC6, HMBS, IFIT1B, IGF2BP2, IRF3, KANK2, KCNH2, KCTD12, KEL, KLHL24, KLHL8, LGALS3, LIG4, LTF, MAPRE1, MARK3, MEF2C, MEST, MICAL2, MIMS2, MKRN1, MMP8, MPP1, MRC2, MXI1, MYL4, NAA20, NAA30, NEDD1, NEK7, NIPSNAP3A, NPRL3, NTAN1, OLFM4, OLIG2, OPTN, OSBP2, PCED1B, PIM1, PLEK2, PLXDC1, POLL, POMT1, POT1, PPP2R5E, PSMD5, PTPN11, R3HDM4, RANBP10, RAP1GAP, RBM38, RIOK3, RMC1, RNF10, RNF123, RNF38, RPGRIP1, RUNDC3A, SCAMP1, SECISBP2L, SERINC1, SIAH2, SLC14A1, SLC16A6, SLC25A38, SLC25A39, SLC43A1, SLC4A1, SLC6A8, SNN, SPTSSA, SRRD, STRADB, TANGO2, TBC1D22B, TCN1, TFR2, TGM2, TIPARP, TMEM167B, TMEM63B, TMOD1, TMOD3, TNIP1, TPGS2, TRIB3, TSPAN5, TTC27, UBE2O, UBXN6, UROD, UTP23, VPS41, VWCE, WDR13, WDR59, YBX3, ZBTB43, ZDHHC2, ZER1, ZNF697

Column: 125_2023_5886_MOESM2_ESM.xlsx-ESM_Table_8-mRNA
Caption: of individuals included in this study are given in electronic supplementary material (ESM) Table **1**  (XLSX 3589 kb)
Genes (10): AHSP, DCAF12, FKBP8, GMPR, GUK1, HMBS, LGALS3, SLC25A39, STRADB, UBXN6

Column: 125_2023_5886_MOESM2_ESM.xlsx-ESM_Table_8-mRNA_1
Caption: of individuals included in this study are given in electronic supplementary material (ESM) Table **1**  (XLSX 3589 kb)
Genes (9): CLASP2, CYSTM1, ETF1, HDAC6, KCTD12, MKRN1, PTPN11, R3HDM4, WDR13

Column: 125_2023_5886_MOESM2_ESM.xlsx-ESM_Table_9-Overlap_BMI_and_type_2_diabetes_MOD_cluster_associated_mRNAs; 125_2023_5886_MOESM2_ESM.xlsx-ESM_Table_9-Study_BMI_associated_mRNAs; 125_2023_5886_MOESM2_ESM.xlsx-ESM_Table_9-Unnamed_12
Caption: of individuals included in this study are given in electronic supplementary material (ESM) Table **1**  (XLSX 3589 kb)
Genes (110): ADIPOR1, AHSP, ALAS2, ALDH5A1, ANK1, ASCC2, BCL2L1, BPGM, CAPN5, CARM1, CDC50A, CDK17, CEACAM8, CHPT1, CLEC4C, CLK3, CRISP3, CTNNAL1, DCAF12, DCAF6, DNAJA4, DNAJB2, EPC2, ESPN, EVL, EXOC5, FBXO7, FDFT1, FECH, FFAR2, FKBP8, GATA1, GBE1, GMCL1, GMPR, GNG2, GOLIM4, GPR146, GRINA, GSPT1, GTF2A1, GUK1, GYPC, HAGH, HBQ1, HDAC6, HMBS, IGF2BP2, KANK2, KCNH2, KCTD12, KEL, KLHL24, KLHL8, LGALS3, LIG4, LTF, MAPRE1, MARK3, MEF2C, MICAL2, MKRN1, MMP8, MXI1, MYL4, NEDD1, NEK7, NIPSNAP3A, NPRL3, NTAN1, OLFM4, OPTN, OSBP2, PIM1, PLEK2, POLL, POT1, RANBP10, RAP1GAP, RBM38, RIOK3, RNF10, RNF123, RPGRIP1, RUNDC3A, SERINC1, SIAH2, SLC14A1, SLC25A39, SLC43A1, SLC4A1, SLC6A8, SNN, SRRD, TBC1D22B, TCN1, TFR2, TGM2, TMOD1, TMOD3, TNIP1, TSPAN5, UBE2O, UBXN6, UROD, VPS41, VWCE, WDR59, ZDHHC2, ZER1

Column: 125_2023_5886_MOESM2_ESM.xlsx-ESM_Table_9-Type_2_diabetes_MOD_cluster_associated_mRNAs
Caption: of individuals included in this study are given in electronic supplementary material (ESM) Table **1**  (XLSX 3589 kb)
Genes (65): AAAS, ACTR2, AFTPH, AMIGO2, ATXN7L2, BBOF1, BPNT2, C5orf15, CALU, CCDC170, CD6, CEBPE, CLASP2, COIL, COMMD2, CYSTM1, DMTN, DTX3, ETF1, FBXL17, FBXW11, FDPS, GGTA1, GID4, GOLGA7B, GPD2, GPR137, GRK5, HAPLN3, IFIT1B, IRF3, MEST, MIMS2, MPP1, MRC2, NAA20, NAA30, OLIG2, PCED1B, PLXDC1, POMT1, PPP2R5E, PSMD5, PTPN11, R3HDM4, RMC1, RNF38, SCAMP1, SECISBP2L, SLC16A6, SLC25A38, SPTSSA, STRADB, TANGO2, TIPARP, TMEM167B, TMEM63B, TPGS2, TRIB3, TTC27, UTP23, WDR13, YBX3, ZBTB43, ZNF697

Column: 125_2023_5886_MOESM2_ESM.xlsx-ESM_Table_11-MOD
Caption: of individuals included in this study are given in electronic supplementary material (ESM) Table **1**  (XLSX 3589 kb)
Genes (174): AAAS, ACTR2, ADIPOR1, AFTPH, AHSP, ALAS2, ALDH5A1, AMIGO2, ANK1, ASCC2, ATXN7L2, BBOF1, BCL2L1, BPGM, BPNT2, C5orf15, CALU, CAPN5, CARM1, CCDC170, CD6, CDC50A, CDK17, CEACAM8, CEBPE, CHPT1, CLASP2, CLEC4C, CLK3, COIL, COMMD2, CRISP3, CTNNAL1, CYSTM1, DCAF12, DCAF6, DMTN, DNAJA4, DNAJB2, DTX3, EPC2, ESPN, ETF1, EVL, EXOC5, FBXL17, FBXO7, FBXW11, FDFT1, FDPS, FECH, FFAR2, FKBP8, GATA1, GBE1, GGTA1, GID4, GMCL1, GMPR, GNG2, GOLGA7B, GOLIM4, GPD2, GPR137, GPR146, GRINA, GRK5, GSPT1, GTF2A1, GUK1, GYPC, HAGH, HAPLN3, HBQ1, HDAC6, HMBS, IFIT1B, IGF2BP2, IRF3, KANK2, KCNH2, KCTD12, KEL, KLHL24, KLHL8, LGALS3, LIG4, LTF, MAPRE1, MARK3, MEF2C, MEST, MICAL2, MIMS2, MKRN1, MMP8, MPP1, MRC2, MXI1, MYL4, NAA20, NAA30, NEDD1, NEK7, NIPSNAP3A, NTAN1, OLFM4, OLIG2, OPTN, OSBP2, PCED1B, PIM1, PLEK2, PLXDC1, POLL, POMT1, POT1, PPP2R5E, PSMD5, PTPN11, R3HDM4, RANBP10, RAP1GAP, RBM38, RIOK3, RMC1, RNF10, RNF123, RNF38, RPGRIP1, RUNDC3A, SCAMP1, SECISBP2L, SERINC1, SIAH2, SLC14A1, SLC16A6, SLC25A38, SLC25A39, SLC43A1, SLC4A1, SLC6A8, SNN, SPTSSA, SRRD, STRADB, TANGO2, TBC1D22B, TCN1, TFR2, TGM2, TIPARP, TMEM167B, TMEM63B, TMOD1, TMOD3, TNIP1, TPGS2, TRIB3, TSPAN5, TTC27, UBE2O, UBXN6, UROD, UTP23, VPS41, VWCE, WDR13, WDR59, YBX3, ZBTB43, ZDHHC2, ZER1, ZNF697

Column: 125_2023_5886_MOESM2_ESM.xlsx-ESM_Table_12-Causal_association; 125_2023_5886_MOESM2_ESM.xlsx-ESM_Table_12-Reverse_Causality
Caption: of individuals included in this study are given in electronic supplementary material (ESM) Table **1**  (XLSX 3589 kb)
Genes (70): AHSP, ALDH5A1, ANK1, ASCC2, BCL2L1, CARM1, CCDC170, CEBPE, CHPT1, CRISP3, CYSTM1, DCAF12, DMTN, DNAJA4, DNAJB2, ETF1, FBXO7, GGTA1, GID4, GMPR, GNG2, GPD2, GPR137, GPR146, GRINA, GTF2A1, GUK1, HAGH, HAPLN3, HBQ1, IRF3, KANK2, KCNH2, KLHL24, KLHL8, LTF, MARK3, MEF2C, MXI1, NPRL3, NTAN1, OLIG2, PIM1, PLEK2, POLL, PPP2R5E, PTPN11, R3HDM4, RANBP10, RAP1GAP, RBM38, RMC1, RNF10, RNF123, SCAMP1, SECISBP2L, SLC25A39, SLC4A1, STRADB, TANGO2, TCN1, TMOD1, TPGS2, UBE2O, UBXN6, UTP23, VPS41, VWCE, YBX3, ZDHHC2

Column: 125_2023_5886_MOESM2_ESM.xlsx-ESM_Table_12-Heterogeneity
Caption: of individuals included in this study are given in electronic supplementary material (ESM) Table **1**  (XLSX 3589 kb)
Genes (44): ALDH5A1, ANK1, ASCC2, CARM1, CCDC170, CHPT1, CRISP3, CYSTM1, DCAF12, DNAJA4, GGTA1, GMPR, GNG2, GPD2, GPR146, GRINA, HAGH, HAPLN3, HBQ1, IRF3, KCNH2, KLHL8, MARK3, MEF2C, MXI1, NPRL3, NTAN1, OLIG2, PIM1, PLEK2, R3HDM4, RAP1GAP, RMC1, RNF10, SLC25A39, SLC4A1, TANGO2, TCN1, TPGS2, UBXN6, VPS41, VWCE, YBX3, ZDHHC2

Column: 125_2023_5886_MOESM2_ESM.xlsx-ESM_Table_12-Colocalization_pleiotropy
Caption: of individuals included in this study are given in electronic supplementary material (ESM) Table **1**  (XLSX 3589 kb)
Genes (51): AHSP, ALDH5A1, ANK1, ASCC2, BCL2L1, CCDC170, CEBPE, CHPT1, CYSTM1, DMTN, DNAJA4, DNAJB2, ETF1, FBXO7, GGTA1, GID4, GPD2, GPR137, GPR146, GRINA, GTF2A1, GUK1, HBQ1, IRF3, KANK2, KCNH2, KLHL24, KLHL8, LTF, MARK3, MEF2C, NPRL3, NTAN1, POLL, PPP2R5E, PTPN11, RANBP10, RAP1GAP, RBM38, RMC1, RNF10, RNF123, SCAMP1, SECISBP2L, STRADB, TANGO2, TMOD1, UBE2O, UBXN6, UTP23, ZDHHC2

Column: 125_2023_5886_MOESM2_ESM.xlsx-ESM_Table_12-Colocalization_sensitivity_analyses_Mendelian_randomization
Caption: of individuals included in this study are given in electronic supplementary material (ESM) Table **1**  (XLSX 3589 kb)
Genes (17): ALDH5A1, CEBPE, FBXO7, GGTA1, GID4, GPR146, GRINA, LTF, MARK3, MEF2C, NTAN1, RANBP10, RAP1GAP, RMC1, RNF123, UTP23, ZDHHC2
